Paper: PMC3146523
Source: Rummagene, which extracts columns of genes from supplementary tables. Genes are given as human symbols even where the study used another organism, and not in the table's order.

Column: pone.0023090.s002.xls-A431_tumor_plasma_submit-Supplementary_Table_I_Proteins_identified_in_the_tumor_and_plasma_of_the_A431_human_cell_lines_xenografted_mouse_model
Caption: to all identified tumor proteins. A list of these proteins is provided in Supplementary **Table S1**  Proteins identified in the tumor and plasma of the A431 human cell lines xenografted mouse model.(XLS)  Click here for additional data file
Genes (2198): SACM1L MON2 SEL1L HTATIP2 MTCH2 UGDH DCD TCEA1 MX2 PEX14 ERO1A PPIF TM9SF2 FDFT1 PPID MACF1 ACAT2 YARS1 SRL RPL36AL CD44 SLURP1 GNAI3 PPM1G ATP2B4 CCT3 S100A13 SRA1 PRKRA ARID1A PSMB3 YWHAZ CAVIN3 IRGQ TPM3 STAU1 ETF1 ARFIP1 ATP6V1A NEFM DSG3 ANXA6 BCCIP DNM2 PCNP RAB3GAP2 SEC22B TNNC2 RELCH IPO11 CPNE3 SLIRP FDXR GANAB APOE NCLN CAB39 RTRAF PTK2 RPTN LYPD3 SPCS1 MTPN MMUT GID8 DFFA FGA MCU COL6A1 GNG12 MVP ILF2 IL18 EEF1A1 RRS1 DDX39A SLC2A1 IPO7 SQOR SF3B4 NDUFV2 S100A11 SF3B5 PLAU HUWE1 DEK COPS3 PRPF3 DMKN EEF1B2 KLK6 DYNC1LI1 PRPS1L1 GRN H2AJ ENO3 STT3A TBC1D2 TRMT10C STAM FBLIM1 AKR1B10 RPS6KA1 SLC25A1 LGALS3BP RAP2B NUP62 SNRNP200 PHF6 COPB1 TAF15 ADSL MACROH2A2 EIF4H PUF60 TBCE DPYSL2 PAWR SRSF10 SPINK5 STX4 COQ9 FAM120A NEDD8 DIP2B ACADVL CLU PGLYRP2 ASCC2 PRPF31 RPS13 RPL23 H1-0 NUP50 S100A8 LRBA SPRR2A EEA1 NFKB1 HEBP2 LYAR CALU MGMT VDAC1 RPSA CLIC4 CNN3 ESYT1 GOT2 TBC1D9B DHX15 COL18A1 PA2G4 RPL9 LONP1 COASY CORO1A EML4 MGST3 TPD52L1 CANX CYB5R3 MAT2A EIF2S1 VBP1 PGK1 NMI COMMD8 RPL37A ITIH3 YBX1 THRAP3 TRMT61A CUL4B TSN STOML2 PSMD5 COMT BTF3 HAT1 SEC61A1 CKS1B SUCLA2 IRF6 HLA-F SPINK1 UBE3C PSMB10 PTPN12 TGM1 C9 RPS19 ASPH PNMA5 GLOD4 XPNPEP1 RILPL1 HRG CTSC HADH TIMM44 CARS1 NDUFS4 CHMP4B TM9SF3 CCDC6 LYPLA2 EDF1 F7 SRP54 NUP214 KYAT3 EMILIN1 GOT1 GLS NEDD4 CIAPIN1 MYH14 HSPA4 WARS1 FLNC TOMM22 PRKCSH GBP6 EIF3K PPT1 DHRS1 NUCKS1 LARS1 FTO COL4A2 RBP1 YWHAG DSC1 UBQLN2 YWHAB NDUFS1 MRPL34 S100A16 SPTBN1 MYBPC1 OXCT1 PFKM PDCD5 AIP DAZAP1 PRCC NTPCR MATR3 LEMD2 STUB1 TMED9 FLAD1 PDIA4 SF3A3 ACADM RPL19 SRSF2 NPC2 GIPC1 CBX3 PDHB SMARCC2 GRB2 FUS PYGB SLC25A24 RABGAP1 GDI1 XRN2 RPL13A ACTL6A THOC6 ANXA3 F10 CDV3 COX17 COL6A2 HNRNPH1 DSC3 DYNLT1 KPNA3 ASPN RETREG3 TES SUGT1 HSPA2 YWHAH MAP2K4 MTHFD2 NAA10 PPL MRPL41 SFN NECTIN4 SCAF11 HSPA5 ISG15 F11 PPP1R7 CMPK1 AARS2 SPRR3 RAB18 BCLAF1 GLRX RPS6 NDUFA10 LCLAT1 PYCR2 TPP2 UMPS NQO1 TSNAX POLR1G RPL31 ATIC CTTN MYCBP HSPA14 PSMC3 GSN MTX2 PARP9 SCCPDH KLK10 MMAB ARF4 STOM LSP1 XPO5 EIF4A3 TIMM50 SUN2 RSL1D1 TBCD PSMB5 DNAJA3 AAR2 LIN7C DR1 TST TXNL1 DDX50 PGRMC1 NDRG2 CDC42 SH3GLB1 NCDN TKFC MYH4 GBP3 TBCA DNAJA2 PRMT5 SUMF2 PURA PFDN6 TMEM263 RPS26 STRAP TUBB4B CORO1C TACC2 IAH1 ALDH7A1 ALG1 RDH11 SERPINA1 TOM1 EXOSC5 PC SF3A2 SBSN CD2AP SOAT1 CYRIB WDR55 LAMTOR5 EIF3J ATP6V1C1 COX4I1 GNL1 TLN1 NRM VAPB NHP2 DDOST CSTB BICD2 NAPRT SRSF5 PGLS GLRX5 TAX1BP3 HGH1 SH3BGRL ATP1B3 DUOX1 RRM1 SSR4 ABCF1 MBP PDCD6IP RNF170 ATP1B1 LCMT1 UBTF APOC2 LAMC1 RPS18 CFL1 SPTAN1 RAD23A HEATR1 SYNCRIP RPL10A VAMP2 ERBIN TTR COL1A2 COPZ1 S100A7 SMC3 ACSL1 CYCS MRPL9 RTN4 HMGCS1 EXOC1 RPL7A HNRNPUL1 CSE1L MYL3 FKBP1A RPRD1B MRPL33 MTOR TUBGCP2 CNN1 ABCF2 RIC8A EPPK1 CCAR2 P4HA2 SBDS PSME4 MRRF NPM3 RPL10 LRRC59 MAP7 RPE BID CYB5R1 TLN2 RAB10 DDX21 MSMO1 KLK11 ALYREF HNRNPD PSMD1 FAM114A1 TPM1 SORD MYO1B CYFIP1 MYH9 IDH2 RPL27 GMFB PPME1 EPHX1 DGAT1 SERPINB12 RAB8A SSBP1 USP14 HTRA1 PDAP1 UBE2M CWC15 CP SLAIN2 ATP5MF ACTN3 LTA4H NARS1 RPL22 PRAF2 SDHB TRIM28 OPA1 CASP14 SMARCE1 SNRPC LDHB NHERF1 SCFD1 BPGM IDH1 LRRC47 ANXA4 RPS14 HNRNPH2 RPS3 ACAA2 CD81 APOO RAB5B MLEC SEC23B SRP9 RPLP2 FRMD8 SERPINB6 HEXB SMR3B PAFAH1B1 CTNNB1 ADRM1 CDC37 MDH1 DNAJA1 CETN2 SDF4 GAPDH ME1 GPC1 RPL18A STAT3 EIF3B FAU RBM4B ANXA5 ITGA2 PSMD6 NAXE GLRX3 OLA1 HNRNPA1 HP1BP3 PSMD11 LZIC HNRNPR ACO1 NDUFV3 RAC2 ATP2A1 SMARCD2 WASL TINAGL1 NPM1 RPL10L TNPO3 SH3KBP1 IMPDH2 IDH3G SRRM2 RAC1 SPAG9 KLK5 EMC7 NUP107 BANF1 NXN MYH10 GSDMD PDXK RCC2 MTDH EPS15L1 STMN1 CSNK2A2 SLC27A4 NID1 GOLGA5 MACROD1 MYBBP1A FBXL18 CSRP3 MBD2 G6PD PXN RUFY1 CDIPT RPP25L NAP1L4 NEBL RDX SLC25A13 TACSTD2 ERP29 TOM1L2 FARSA CSTA TOMM40 USP9X CBX1 GIGYF2 DYNC1H1 LY6D IMPA2 TATDN1 ARCN1 CCT8 METAP1 CORO1B PRDX2 SIGMAR1 PSMD9 MAPRE1 ITPA COX5B RAB27B MX1 UBXN7 LMAN2L C6 ATAD1 MYG1 HADHB EXOC8 RPL8 TJP2 PPP5C PSMC1 RBM7 NUP155 PPIL1 GLO1 PRMT1 ATP13A1 UBA2 ITGB1 TYMP GMPPB BPNT1 SNAP29 RCN2 PPM1F SNRPD1 HMGB3 UBA6 NSUN2 GDI2 PARP1 SDF2L1 APP LMNA SERPINB5 CKM ACOT7 ANP32B CCDC47 LMAN1 NAMPT AP2M1 NDC1 PSMA5 ERH RHOA TRA2B UNC45A PSMD12 SSB PLXNB2 FGFBP1 AP3M1 DNAJC5 PRKDC SGTA POLR2E VPS26A FADD MIF SNRPD2 PPP2R5C RPS8 ACTN4 G3BP1 QDPR GTF2E2 HCLS1 SRP14 UBE2I ACTR10 PCMT1 H1-5 TFG DCXR GAGE1 HGS LTBP1 NDUFA8 MYH7 S100A9 RSU1 ACTA2 LRPAP1 PRRC1 TMEM165 ST13 C3 SDHA CSNK1A1 USP5 PSMD14 TUBB PCBP2 TXNDC12 CA3 FLOT2 HNRNPH3 APEX1 SF3B3 IARS1 ARL8B RAB3D DHCR24 PTK7 HOOK3 HDLBP GBA1 ATP5F1A ARPC5 DNAJC8 PNPO COL5A2 MYOF PPP1CB GYS1 MECP2 ARL3 ESYT2 URI1 EHD1 PLIN3 TNN MRPS7 SNRPD3 MVK HSD17B12 ACOT9 PDCD6 PDLIM2 MRPL30 PTGS1 EGFR BIN1 H2AC21 PLP2 PFDN4 NUCB2 SELENOH GALNS EFHD2 MTX1 ZDHHC5 DYNC1I2 DST ANXA11 HNRNPUL2 IFI16 FLG FAT2 BCAS2 HAGH C4A S100A6 MIA3 TUFM RPS15 PRDX5 EIF3F PSMA1 PRDX4 RALY RPLP0 ARFIP2 RUVBL1 ARHGAP17 SF3B2 BOLA3 FIS1 AKR7A2 EIF2S3 NAT10 TUBB6 NIBAN2 THBS2 CDC73 RPS23 VPS28 SFXN1 SERPINB1 ACP1 RAP1B CAPN2 SERPINE1 SMS MRPL54 PPP1R14B TPR A2ML1 RAD23B GSTP1 ZYX HYOU1 TIMM13 RAB14 ANP32E TMX3 NECAP2 USP10 FYTTD1 ATP5F1C ZRANB2 SERPINH1 MRPS11 LAMP2 PHLDA3 DNPH1 TOMM70 CLIP1 ARG1 VIM PRPSAP2 BAK1 ADISSP PARK7 PITPNB ACTR2 ITGB6 TRIM29 VASP UQCRQ KRTDAP SNX6 PHB1 NIT2 NDUFA9 CLIC1 ARSA MEMO1 RNASE7 PITHD1 DERL1 CPT2 LMNB2 EFTUD2 AHNAK PCYOX1 WDR5 BASP1 RPL18 ME2 CDS2 CAVIN1 MAPK1 TXNDC17 SAA4 AP2B1 IMMT EMC2 HK1 KLK8 NANS KTN1 TNPO1 SP100 GATD3 SCAMP1 SAFB2 NDUFA12 AP2A2 OGDH U2AF2 HPRT1 ACTN1 EMD PAIP2 UBE2K STXBP2 C12orf57 BLMH CAPZB PNN UBE2L3 CYP51A1 DYNC1LI2 POFUT1 NIPSNAP2 NDUFB9 PURB ATP5PF TSFM ACTN2 HDGF DNAJC3 SYMPK RO60 FAHD1 PPP2R1B CFDP1 KLF16 BSG MRPL53 ETFB HSDL2 H2AZ2 CAPN1 HMGB2 SAE1 RPS11 MYDGF PEPD MCM2 NCAPD2 ALDH3A2 EFNB1 SCEL PDK3 B2M GMPS IVL ALDOC PPP1R21 ATP5PD DSTN HPR SFXN3 PYCARD CALD1 FASN TRIP6 MRPL1 UQCRFS1 CAT SRPRB DEGS1 DSG1 DBN1 RACK1 CUL4A SNX12 MCM4 RPL38 UBR4 FAF2 LUM RPN1 EIF3E SEC23A ATP6V0A1 PAICS NPEPPS EEF1A2 DPY30 NT5DC1 PUDP BUB3 TPM4 NUFIP1 AGPS PTPRF PDHX TMEM41A CES2 MRPS12 SH3GLB2 ARPC5L PSMB8 TBC1D15 SNW1 PDIA3 UROD AP1M1 GNB1 VAMP3 UQCRH LUC7L2 SLC25A12 ELOB AFG3L2 RTN3 CDK6 PCBP3 CFL2 COX6A1 PFKP TBCB PSMD13 LGALS1 BCAP31 DAP SHMT2 MMS19 PSAP YWHAQ HSPB1 DDX1 RAB6B PHPT1 RPS10 UBAC2 LDHA PAFAH1B2 ZNF185 RAB2A DBT EMC3 LYNX1 ADPRS TMTC3 RPA1 GPX7 GBP2 SNX1 PDZD11 SSRP1 ACBD3 GRWD1 PSMC6 DAG1 CASQ1 CA2 MVD PPIH HSP90AA1 ILKAP CLASP1 CHORDC1 PPP1R8 CAMK2D AACS TMEM43 RPLP1 AHCY ACIN1 IDH3B NMT1 UQCRB PLTP LAMTOR3 MCM6 SSR1 SNX2 RNPEP ARF5 TMED5 EEF1D CLTC DDX5 F12 CYB5R2 TMOD3 RAN RPN2 RBM22 KPNA4 IL36G HMGCL NOP56 FLG2 AARS1 TUBA1A LGMN PLOD1 NAPA PACSIN3 CCT2 NDUFAB1 SLC25A11 ATP6V1F CDH1 WDR18 TMED10 ATP5PO MACROH2A1 CSTF3 AP1B1 NASP NMNAT3 NDUFA7 DECR1 EI24 PTN HADHA RAB5C USO1 TMPO SPR RPL15 CTPS1 EXOC4 GSTO1 WASHC3 ACAA1 TTLL12 TAB1 ATP6V1D RAB8B LSM12 MYL1 BSDC1 TSPAN14 NUP35 GSTK1 EPRS1 GRIPAP1 HNRNPF ECI1 GOLGA2 UBA5 RPAP3 NUBP2 PSMA4 EIF4EBP2 TCERG1 UCHL5 TRIP10 UFM1 DYNLL1 CISD2 TOMM34 ADSS2 NACA SAP30BP FDPS TARDBP BAG6 NUP153 MRPS18B DLD SPRR2E FEN1 EIF3M SERPINB8 PABPC1 UBAP2 PNPT1 AP1M2 NT5E CAV1 IDH3A CBX5 LCP1 APOH MVB12A TIMM8A TMEM205 CDA ANPEP TNNI2 LY6G6C MYL6B SVIL COX7C CHCHD6 PIN1 PGM2 PPP1R18 CELSR2 RAB21 NUCB1 KIZ RPS12 ARPC1A TOP1 ECHDC3 NONO SFPQ SERBP1 LARP1 PZP GALNT2 ACOX1 GSK3B LAMA1 ENSA MRPL14 ERP44 HSPA4L GFPT1 BTF3L4 PPP2R5D DDX3X SERPINB2 TPPP3 ADK GET3 NID2 TIMM9 BCAM RGS10 RBM12 EIF3G NUDT21 TAP1 RANGAP1 TXN ZC3HAV1 PALMD MMP14 PYGM ABCD3 ISOC2 CNOT12 ATG3 RPL12 ACAT1 PIR FHL2 RNH1 PARVA RABGAP1L CRK SAR1A RPS3A SULT2B1 CS ACTB PEX19 FSD1L LIMA1 DSP S100A10 SPRR1B NUDC GM2A PFDN1 SOX15 RCN1 PFDN5 PAK2 DPH2 CWC27 F5 RHOC SACK1B ECM1 CD109 CAPRIN1 RPL17 IPO9 PPIA CALML3 KPRP CCDC124 DCTN1 P4HB MIX23 PES1 H2AX EIF3H CAPZA1 YWHAE H1-2 NME2 HINT1 VANGL1 H1-1 SEC24C SKP1 ATL2 ACACA TNNT3 ITGA5 BCL7C PSMC2 ETHE1 TM9SF1 SNX5 SAP18 SF1 FAM110A FARSB PPP2R5E PRELP PGRMC2 UBE2N PLCB3 RPL5 PLRG1 HNRNPA2B1 WBP11 C2 HSBP1 MAN2B1 SLTM NOL6 BROX HMG20A ITGB4 CDC5L TAPBP ALDH16A1 ARFGAP1 PPP1R2 BCKDHA MARCKSL1 MAPK14 FKBP4 U2AF1 GLIPR2 TECR LZTFL1 VARS1 HACD3 EHD4 GBE1 HMOX1 LRRFIP1 GORASP2 RABAC1 MIA2 POR PYGL AVEN GNB2 PFN2 PTBP3 ECHDC1 PSMD3 SDF2 CCDC86 EIF4G1 SCP2 AK1 ATP1A1 PACSIN2 CRIP1 MSH2 PTGES3 TPX2 SNRNP40 SORBS1 RBM25 ILF3 MANF NAA15 F11R HEXA SMAP1 ZMPSTE24 NDUFB10 PABPC4 NDUFS5 PSMA2 YIF1B CREG1 CLDN1 CNOT1 PTGR1 CSTF2 RHOG CLSTN1 UFL1 TBCC DSC2 DSG2 NDUFAF2 UCHL3 SCYL2 RAB2B S100A2 PLEC MRPL55 CPNE2 TWF1 PTGES2 TRIM72 SLC25A6 SRI PDLIM5 ATXN2L PI3 ITGA6 GJA1 CKAP5 SEC63 CLIC3 NENF CNBP MRPS34 RBM3 IPO5 HSPH1 PIGS COPG2 SNX3 NHSL3 VSNL1 MYH11 FLNA CPA4 PLS3 GPX1 RPL35 STK24 EML2 MRPL4 CST3 EIF3D OCIAD1 LAMA3 SART3 PPP1R13L LCN1 CUL1 UQCRC2 EIF2A NDUFA2 PRDX3 EFNB2 TUBA1B PDS5A TM9SF4 SYNJ2BP ZC3H15 AFG2A ATP5MG ALDH1B1 MRPL12 SON PFDN2 LANCL2 FGB PERP MRPL58 DNAJB11 HNRNPU YLPM1 RUVBL2 EIF4G3 ITGAV ARPC2 SND1 ACTG1 RPL3 CALML5 LMNB1 MRPL23 LBR CCT6A SRXN1 HINT2 COL6A3 IARS2 MCTS1 VAMP8 TMEM109 SOD1 NT5C3A PPA1 ADIRF OSTF1 CTSV MRPS23 ITGB5 ARHGDIB AKR1B1 ALDH9A1 DERA RAP1GDS1 OAS3 FUBP3 HM13 PSMA6 PLA2G4B SNRPG EIF2B4 EIF5 WASHC5 NUDT9 EXOC3 LANCL1 PAIP1 TSG101 ARHGAP1 SF3A1 LPP NHERF2 PMPCA C1orf116 DNAJB4 IDI1 GSPT2 MRPL50 MRPL44 SAMHD1 GSTA4 ATP6V1G1 PALLD COPS7A ANXA1 KPNB1 RAB7A LUZP1 PGM1 ACLY DLST TOLLIP IDE DLAT ECHS1 DHRS7 MRPS31 EIF2S2 LAP3 PKP3 PEF1 KHDRBS1 APOA1 ERMP1 RCN3 SLC25A3 TNC AKAP8 CSPG4 TMED2 PDLIM1 EIF4A1 ACAD9 PRDX6 ABI1 ZNF622 CTSB PTBP1 GPKOW CNOT9 PHLDA1 G3BP2 F3 COXFA4 PREP ZC3H4 MCM7 CCT4 PSMB1 ARFGAP2 RNF114 GRPEL1 DIABLO PEBP1 A1BG PSME2 MTA2 TOR1AIP2 NDRG1 PSME3 POLDIP3 CDSN PDHA1 LGALS7 COMMD9 PRPF19 PML ITGA3 HNRNPAB DNAJC7 ATXN10 PAFAH1B3 TGM2 DCTN2 MPZ CLCA2 PSMD2 COPG1 GALK1 CD151 GNAI2 HRNR FMOD NIT1 BGN XPO1 PHB2 LAD1 ELAVL1 RPS21 DBNL DCAF8 PFKFB2 STAT1 SPTBN2 DCPS LMF2 GNS BAIAP2 RPS24 HAL FKBP9 ARPC1B TPD52 EIF3L EBNA1BP2 NDUFS3 NUTF2 EIF4B TRADD HSPD1 UBQLN4 MAP7D1 ALB HNRNPA0 SUN1 HNRNPL DERL2 TPM2 SYNPO ARL1 BAG3 SCAMP2 CERS2 TMX1 NIPSNAP3A BOP1 EIF4E MT-CO2 RPS20 F2 CDKN2AIP DGKA VPS29 CCDC25 CARHSP1 ASPRV1 FH APRT GSTM4 LRPPRC MXRA5 COL14A1 IGFBP3 EPS15 UBA1 PICALM LGALS3 FTL TRAP1 ALDH4A1 LYPLA1 MAPK3 EIF2B1 PMPCB UGGT1 CYC1 POF1B NDRG3 CKAP4 CZIB NOLC1 EIF3I OAT TARS1 SYNE2 TCIRG1 SH3BGRL3 RPL34 RPA2 SCARB2 PSMD4 RFC2 STX12 ANK3 PGD C11orf58 AMFR SRSF9 VCP FSCN1 PPFIA1 PSMB7 NDUFB8 DUSP14 EDC4 HSPA6 XRCC6 DNM1L TTC1 MRPL2 AGFG1 CNN2 CAPG PRRC2C C5 GBP1 EZR PSPC1 CLPTM1 STX5 CSRP2 TFRC RNPS1 DDRGK1 TJP1 NSFL1C VDAC3 DUT ALOX15B SLK CDC42BPB NPLOC4 ISCU CA1 RPS4X PFAS PSMC4 LDB3 AKR1A1 NDUFV1 TCOF1 CPSF6 KLF5 GOLGA3 APMAP ARHGEF1 ADAM10 SCAMP3 NCSTN RPL28 AGL IGF2BP3 MRPL40 ZCCHC8 MRPS35 SLC25A5 SUCLG1 ABCE1 DHX9 RPL21 RAE1 MEAK7 SH3GL1 GUK1 HARS1 SNRPA1 BPIFA1 MCM3 CRIP2 COX5A RPL11 CTSL UBQLN1 LSM14A CNPY2 ATP6V1H ETFA GGCT ECH1 STX7 CLINT1 RARS1 FNTA CNDP2 LMO7 REEP5 TPP1 MCM5 ACO2 ALDH18A1 RBM8A GART EPS8L1 MTAP PTMS WASHC4 GSTM3 IQGAP1 GCN1 FGG CAPZA2 GAR1 CD59 JPT1 PMVK S100A12 TKT UQCC2 NRDC LAMC2 FST CKB ERLIN1 SERPINA3 PDLIM4 MARCKS PITPNA RPA3 EPHX2 COX6B1 APOB ADH5 FBL CASP7 DARS1 ISY1 COPE BAX PYM1 PPP2R1A HEBP1 EVPL GGH SF3B1 RBM14 CHCHD3 NDUFS8 HCFC1 CLNS1A TSLIG2 ACTBL2 SOD2 RPL4 ERAP1 MMP2 TFAM SNAP23 CCT7 DKC1 ITIH2 TUBAL3 PKP1 RPS25 VDAC2 ATP5F1B SACK1H RIDA COL5A1 FIP1L1 GADD45GIP1 BCAR1 LMAN2 ATP6V0D1 NDUFS6 NUDT5 ERGIC1 NAGK HNRNPDL NCAPG RPS2 ARL6IP5 PSME1 KLK7 DDX6 MSI2 CSRP1 LPCAT2 ERLIN2 TAGLN TSLIG3B HSP90B1 PLS1 PITRM1 AGRN EEF1G VPS35 LARP4B WIPF2 MAP4 ASS1 PRDX1 PCNA PIN4 PRRC2A DNAJC13 ANXA7 RPS9 CAP1 TPBG PIGO PPCS NUP205 PSMB4 KLKB1 TF FAM3C DNPEP EHD2 EIF4EBP1 CHMP5 MAT2B C1orf50 TPI1 DIS3 TOX4 NOP10 RPL14 BPIFB1 RPL35A IPO4 S100A14 LPCAT1 SEC16A RABGGTA CTSD AGTRAP SEC31A ENO1 RPS16 IL1RN KGD4 RPL6 TTLL3 HNRNPA3 HSPA9 MTHFD1 MESD RPS5 CLTB STX6 DCTN4 PRRC2B MAX CDH3 CD9 DBI MRPL46 ENAH EIF2AK2 SLC7A5 HMOX2 ARHGDIA TAGLN2 PATL1 CYB5B COL7A1 EPS8L2 METAP2 TUBA4A RPL30 GALE MRPS17 ALDOA MYO6 ELOC PPA2 MYO1C DIAPH1 EIF4ENIF1 PBDC1 HNRNPM ADA VPS4B PTGFRN COPB2 HERC4 PLOD3 AIMP1 PCBP1 SLC16A1 AK2 UBE2V2 PSMD7 KCTD5 MICALL1 LAMB3 DNTTIP2 VMP1 APPL1 PHGDH NDUFS2 NECTIN1 CTNND1 SRP72 NUP93 ALDH1A1 AZGP1 PDIA6 NNT CTNNA1 DNAJB1 RAB1A IGBP1 PLPBP CACYBP COL17A1 ZNF326 DPF2 OXSR1 HSPA8 SLPI DES RRBP1 WTAP STIP1 PABPN1 VAT1 SERPINE2 SLC3A2 FN1 CUTA UGP2 FLOT1 CPNE1 COPA GPI SRSF1 HSD17B10 FAM162A EIF6 RPAP1 M6PR NT5C PRPF8 KARS1 SHTN1 GTF2F2 DRAP1 OGN UBE2L6 NUP43 HP BCL10 TGM3 QSOX1 MYO18A NSDHL SRSF4 CTNNBL1 ESD SHC1 CSNK2A1 IRF2BP2 GNAI1 MPST PRSS3 EIF5B UQCRC1 CALR GSDMA OTUB1 PFN1 EEF2 SEC24D MSN MDH2 RAB6A HSD17B4 ALDH2 ATP5PB API5 AK3 ECPAS UBE2G1 AFDN SACK1A NUP58 MRPL11 DDT HIP1R CIRBP PPIB PDCD10 RPL24 DCPH1 FSTL1 LAMP1 TCP1 RBMX MAGEA4 IK ITPR3 ACTA1 SERPINB13 SAR1B ABLIM1 GRHPR PSMB2 PRXL2A FERMT1 FKBP3 NDUFA5 TWF2 AFAP1L2 PAPSS1 AGA IFI35 PSMA3 RBM39 TGFB1I1 DCUN1D1 SURF4 XRCC5 HSPB7 LETM1 CCDC50 SCRN1 LPGAT1 COPS8 ILK PGM3 AGR2 PLOD2 KLK14 CA9 SART1 NOSIP PDS5B SZRD1 TALDO1 RTCB H1-10 ACTR1A PRPF4 SNU13 NUP98 ARF6 TPT1 ACTR3 NIPSNAP1 VAPA WDR44 COBLL1 SRP68 CCT5 NCKAP1 NUCLEOLIN HPX FBN1 CPOX HSPG2 HSPE1 TXLNA HSP90AB1 CTTNBP2NL HNRNPK MRPL27 CERS3 EIF3A PDCD4 CHTOP COPS4 SPRR1A FKBP2 NSF PPP1R14C UBAP2L PEA15 RBBP4 HIBADH TRIM25 AHNAK2 SEPHS1 RIGI P4HA1 GMPPA CAPNS1 GPD2 SNRNP70 CA12 OPTN RNASE4 CRKL C1QBP BRI3BP LAMB1 INF2 RBBP7 MAN1B1 VAC14 F9 DDX17 COL1A1 PDLIM7 SUB1 TMBIM6 MYH13 GRSF1 APEH TOR1AIP1 KPNA2 MFAP2 ENO2 C1QB MTCL3 PSMD8 DDB1 CRABP2 GTF2I EIF4G2 NT5C2 POSTN MPI KHSRP IWS1 APOA2 SRSF11 HNRNPC SRP19 RPL36 GSS NQO2 PSIP1 COL16A1
